Gene lists read by software from the paper's tables and supplementary files (Rummagene). Names were converted to human gene symbols, whatever the organism studied; row order is not kept.

Genes (168): CDCP2, GIMAP2, LRRC41, OR52I1, LILRA1, INVS, STOX2, IL17REL, TMEM63A, FMN2, TTC17, SUGP1, KMT2A, OR1N2, GATA4, MAGI3, PUM2, TREML1, PRB2, AIM2, MUC4, NOS2, CACNA1D, SLC9A8, ARID1A, NT5C1B, SENP7, LRP1B, IARS1, LGI2, TACR3, ZNF709, ZKSCAN2, TERF1, GABRG3, FLG, ITCH, RIMBP2, PABPC1, CCDC8, CHRNE, TRPS1, EPCIP, FRMPD4, EXOC1, SLC15A2, NELL1, PSMC6, PCLO, TSHZ3, CDK10, ACTL9, TTC3, SUMO3, PGA3, ZPBP, GRM6, HECW2, MGAM, POLR3K, UBQLN2, SLC4A1, PPFIA2, NBPF20, STAU1, MAGI1, MRAS, SPANXN3, DCAF13, HAS2, TCHH, SMG7, TMEM132B, TPO, RGS5, CAMK2B, DNAH14, FRMPD3, CSMD1, TMEM117, OR51V1, CCNQ, PON3, EDIL3, FRAS1, NRK, MYT1L, ZNF382, ARHGEF4, BMP4, YIPF3, SLAMF9, RPS6KA3, ADAMTS18, ARHGEF12, HTR1A, PGGT1B, ABCA13, CDH1, CDC16, CDK5RAP1, WDR75, HEATR5B, CHD5, DLG2, SLC9A1, SDK2, ORC5, PREPL, SDK1, FAT1, MUC6, NBEA, MAPK8, IGSF1, USO1, TAF1, ARHGAP24, ANO3, MORC1, ENPP2, CLDN7, YWHAH, MRPL12, TP53, PKHD1L1, CDC42BPG, TTI1, KIAA1958, CHMP3, IL12RB2, SGTB, ATP12A, NHS, SHPRH, TEX10, NEB, EIF2AK1, TRMT5, USP9X, RP1, CDKN2C, TMEM252, TIAM1, CPLANE1, STXBP5L, CASP1, FOLR3, FAM120C, GPATCH8, IGSF9B, ZC3H12B, BMP6, GABRR1, RHOA, CNTNAP3B, ABCC12, EML4, ZNF621, PAPPA2, NOC3L, ROBO1, DNAJC11, NPHP1, ZIM3, TASP1, TTN, TNNT2
Column: CAM4-6-235-s003.xlsx-Table_S3-Unnamed_9
Caption: Table S1. Primer sequences used in Sanger sequencing. Table S2. Read mapping statistics of exome sequencing. Table S3. Somatic mutations detected in Type IV. Table S4. Gene copy number variations detected in Type IV  Click here for additional data file

Genes (42): THBD, GGTLC1, NANP, CST11, CST1, CD93, GZF1, MCTP2, APMAP, CST7, ACSS1, GINS1, PYGB, PTP4A1, APOBEC3B, NINL, ABHD12, IGF1R, PDHX, FOXA2, PRDM11, ZNF337, CST8, CD44, NAPB, APIP, CST3, CST4, SSTR4, SYT13, VSX1, CST5, SDC1, CSTL1, PGPEP1L, ENTPD6, LGSN, CST9L, NXT1, CST9, CST2, SYNDIG1
Column: CAM4-6-235-s003.xlsx-Table_S4-Unnamed_6

Paper: PMC5269692
